Gene lists read by software from the paper's tables and supplementary files (Rummagene). Names were converted to human gene symbols, whatever the organism studied; row order is not kept.

Genes (8): ACTB, ARG1, GAPDH, IFNB1, IL10, IL6, NOS2, TGFB1
Column: 12943_2024_1936_MOESM4_ESM.xlsx-Sheet1-Gene

Paper: PMC10903025
